Paper: PMC8260472
Gene lists read by software from the paper's tables and supplementary files (Rummagene). Names were converted to human gene symbols, whatever the organism studied; row order is not kept.

Column: res-129-240-s001.xlsx-Table_III-Unnamed_7
Genes (44): ESR2, GLIS3, HIC2, ID4, INSM1, MEF2A, MEF2B, MEF2C, MEF2D, NEUROD1, NFIA, NFKB2, NFYA, NFYB, NR2F1, NR2F2, NR4A1, PBX2, PBX3, PKNOX1, PKNOX2, POU1F1, POU2F1, POU5F1B, PPARG, RBPJ, RFX2, RORA, RORB, RORC, SNAI2, SRF, TBR1, TCF4, TEAD1, TEAD2, TEAD3, TEAD4, TGIF1, TGIF2, TWIST1, ZBTB18, ZEB1, ZIC1

Column: res-129-240-s001.xlsx-Table_III-Unnamed_16
Genes (59): DLX6, ESRRB, ESX1, FIGLA, FOS, FOSL1, FOSL2, FOXB1, FOXC1, FOXC2, FOXD1, FOXD2, FOXI1, FOXK1, FOXK2, FOXL1, FOXO3, FOXO4, FOXO6, FOXP1, FOXP2, FOXP3, GBX1, HOXA2, HOXB2, HOXB3, HOXC10, HSF1, JDP2, JUNB, JUND, LHX2, LHX6, MAFF, MAFK, MEF2A, MYF6, NFE2, PKNOX2, POU4F1, POU4F2, POU4F3, PRDM1, PRRX1, RAX, RAX2, SIX1, SOX4, SRY, TBX2, TBX20, TEAD1, TEAD2, TEAD3, TEAD4, TGIF1, TWIST1, ZBTB18, ZNF410

Column: res-129-240-s001.xlsx-Table_XI-Promoters_In_Peak
Genes (107): ACYP1, AGT, AHDC1, AKAP12, ANGPTL4, AP4M1, ARF1, ARHGEF12, ARHGEF26, ATP5MC1, BLZF1, BMAL1, BORCS7, CABIN1, CARF, CCDC92, CCDC97, CDKN2B, CENPW, CFDP1, CLCN6, CNNM2, COL4A1, COL4A2, CSK, CYP46A1, DAGLB, DALRD3, DCLK2, DDAH2, DDX59, DHX36, DHX58, EDNRA, EIF2B2, ERG, ETV1, FES, FN1, FOXA3, GAL3ST4, GTF2B, HIRA, HSF2BP, HYOU1, ICA1L, ING1, INPP5B, LDLR, LIPA, LOXL1, MAP1S, MARK3, MARK4, MAT2A, MCM7, MERTK, MIER3, MRPL40, MTHFR, NEK9, NME7, PCCB, PDLIM7, PDS5B, PGPEP1, PLEKHA7, PLEKHG1, PRDM6, PREX1, PRKD2, RAI1, REST, RMC1, RRP1B, SEMA5A, SERPINH1, SETD9, SFT2D3, SIPA1, SKI, SMAD9, SMG6, SNF8, SNRPC, SRR, SYMPK, TBX2, TDRKH, TENT4A, TLCD5, TMEM87B, TP53INP2, UBE2Z, UFL1, VAMP5, VAMP8, VAT1, VPS11, WDR12, YTHDF3, ZBTB20, ZC2HC1C, ZKSCAN1, ZNF507, ZNF652, ZNF664

Column: res-129-240-s001.xlsx-Table_XII-connectingPeak_Promoters_In_Peak; res-129-240-s001.xlsx-Table_XII-connectingPeak_Promoters_In_Peak_1
Genes (852): AARSD1, ABCF2, ABHD15, ABHD8, ABI2, ABI3, ACAN, ACLY, ACSS2, ACTR10, ACTR1A, ACYP1, ADAMTS10, ADAR, ADAT1, ADORA2A, AGPAT3, AGT, AGTRAP, AHDC1, AIF1, AIMP2, AIRIM, AKAP12, AKAP13, AMIGO3, AMMECR1L, ANAPC1, ANGPTL4, ANKRD10, ANKRD27, ANKS1A, ANO8, AOC2, AP2S1, AP4M1, AP5B1, APEH, APOC1, APOE, APOM, AREL1, ARF1, ARFGEF2, ARHGAP42, ARHGEF12, ARHGEF16, ARHGEF26, ARID3B, ARID4A, ARIH2, ARL3, ARRB1, ARRDC2, ATOH8, ATP1B1, ATP5MC1, ATP5MK, ATP6V0A1, ATP6V0A2, ATP6V1G2, ATP8B2, ATP8B3, ATPAF2, AXL, B9D2, BACH1, BAG5, BAG6, BATF, BBS2, BCAR1, BCKDHA, BCL3, BCL9L, BECN1, BFSP1, BLOC1S3, BLTP3A, BLZF1, BMAL1, BMERB1, BORCS7, BRCA2, BSN, BST2, BTBD10, C11orf68, C19orf38, C1orf122, C1orf198, C1orf35, C22orf15, C22orf39, C2CD2L, C2orf68, C6orf47, C8orf58, CABIN1, CALCOCO2, CALCRL, CALHM2, CALM3, CAMSAP2, CAPG, CARF, CARM1, CARS2, CBL, CCDC124, CCDC159, CCDC33, CCDC61, CCDC71, CCDC85B, CCDC85C, CCDC92, CCDC97, CCNA1, CCNK, CCR10, CCT8, CD180, CD320, CDC27, CDC42BPB, CDC42EP2, CDC45, CDCA2, CDCA8, CDHR4, CDKN2A, CDKN2B, CDON, CEACAM21, CEACAM4, CENATAC, CENPW, CFAP43, CFB, CFDP1, CFL1, CH25H, CHP1, CHST6, CKB, CLASRP, CLCN6, CLIC1, CLK3, CLPTM1, CLTCL1, CNN1, CNNM2, CNP, CNPY4, CNTD1, CNTNAP1, CNTRL, COA3, COA8, COASY, COL4A1, COL4A2, COL6A3, COLGALT1, COPS6, COX5A, COXFA4L2, CRTC3, CSE1L, CSK, CSNK2B, CSTB, CXCL12, CXCR4, CXCR5, CYP11A1, CYP1A1, CYP20A1, CYP2S1, CYP46A1, CYTH3, DACT3, DAG1, DAGLB, DALRD3, DARS1, DBN1, DCLK2, DDAH2, DDX39B, DDX41, DDX55, DDX59, DDX6, DGAT2, DGCR2, DHX30, DHX36, DHX58, DISP3, DLK2, DLST, DMAC2, DMPK, DMRTA1, DMTN, DMWD, DNAJC7, DNM2, DOCK5, DOCK6, DOT1L, DPAGT1, DPF2, DPH1, DPY19L3, DRAP1, DRC12, DRC3, DRG2, DSTN, DTX3, DYNLRB1, EDC3, EDEM2, EDNRA, EFCAB13, EFEMP2, EHBP1L1, EIF2AK1, EIF2B1, EIF2B2, EIF5, EIF6, ELF3, ELL, ELMOD3, EML2, EPOR, ERCC1, ERCC2, ERCC3, ERG, ERN1, ESS2, ETV1, EVL, EXD1, EXOSC5, EZH1, FAAP20, FAM117B, FAM193B, FAM219B, FAM220A, FAM76A, FAM89B, FAR1, FAS, FBLN7, FBXO2, FBXO44, FBXO46, FBXO6, FBXW2, FCF1, FCHO1, FES, FHIP2B, FIBP, FKBP8, FKRP, FN1, FNDC1, FNDC3B, FOS, FOSB, FOSL1, FOXA3, FOXC1, FOXC2, FOXF1, FOXL1, FRMD8, FURIN, GABARAPL2, GADD45B, GAL3ST4, GAP43, GATA6, GBP1, GBP2, GBP3, GBP4, GDF5, GDPD5, GEMIN7, GGCX, GGH, GGT5, GGT7, GHDC, GID4, GIPR, GJC3, GMPPB, GNB1, GNG8, GNGT2, GNL2, GPANK1, GPBP1, GPC2, GPR17, GPR3, GPR37L1, GRIK4, GSN, GSS, GSTT1, GTF2B, GTF2H3, GTF2H4, GTPBP3, GUCD1, GUCY1A1, GUCY1B1, GUK1, H2AC25, H2AX, H2BC26, HAPLN3, HAX1, HERPUD1, HES5, HIC1, HINFP, HINT3, HIRA, HLA-B, HMBS, HNRNPUL1, HOXB2, HOXB5, HOXB7, HR, HSD17B1, HSF2BP, HSPA1A, HSPA1B, HSPA1L, HSPB9, HYOU1, IBA57, ICA1L, ICAM2, IFI30, IFI35, IFI6, IFIT1, IFIT2, IFIT3, IFIT5, IGFBP7, IL12RB1, IL6R, ILF3, ILRUN, IMPDH2, INAVA, ING1, INKA1, INPP5B, INTS15, IP6K1, IP6K2, IQCN, IRF2BP1, ISLR, ITPKA, IWS1, JAK3, JDP2, JUND, KANK2, KANK3, KARS1, KAT2A, KAT5, KATNA1, KCNH4, KCNN1, KCTD9, KDELR2, KIAA0586, KIAA2013, KIF14, KIF20B, KLC1, KLF4, KLHDC8B, KLHL11, KLHL26, KLHL35, KPNB1, KXD1, KYAT3, LAMTOR4, LATS1, LDHD, LDLR, LGR6, LIPA, LMOD1, LOXL1, LRP1, LRP11, LRRC25, LRRC46, LRRC73, LRRC75B, LSM2, LSM4, LSM7, LTBP2, LTBP3, LTK, LTN1, LY6G5C, MAD2L2, MAN2A2, MANEAL, MAP1LC3A, MAP1S, MAP3K1, MAP3K11, MAP3K2, MAP3K6, MAP3K7CL, MAP6, MAPKBP1, MARK3, MARK4, MAST3, MAT2A, MATN3, MBLAC1, MCM6, MCM7, MED10, MED9, MEGF6, MERTK, METTL16, MFGE8, MFN2, MGA, MICA, MICB, MIER3, MIIP, MLH3, MLX, MMP11, MNT, MON1A, MORN1, MPI, MPV17L2, MRPL10, MRPL34, MRPL40, MRPL55, MRPL9, MSH5, MSL2, MT1F, MT1G, MTAP, MTF1, MTFP1, MTHFD1L, MTHFR, MTMR3, MUS81, MVB12A, MYH11, MYO18A, MYPOP, N4BP2L1, N4BP2L2, NAGLU, NAV1, NAXD, NBEAL1, NBR1, NCOA6, NDUFAF1, NDUFAF3, NECTIN2, NEK9, NELFE, NFKBIL1, NGFR, NICN1, NKIRAS2, NKPD1, NLRX1, NME7, NOA1, NPC1, NPEPPS, NPM2, NR2F6, NRP1, NSUN2, NT5C2, NUDT3, NUFIP2, NUP210L, NUSAP1, NXPH4, OAF, OAZ3, ODAD4, OIP5, OPA3, OSBPL7, OSM, OSR1, OVCA2, P4HA2, P4HTM, PAFAH1B1, PALLD, PANK1, PANK4, PCCB, PCGF6, PCNX3, PCOLCE, PDCD11, PDCD5, PDLIM2, PDLIM4, PDLIM7, PDS5B, PDXK, PEAK3, PEMT, PEX10, PGBD5, PGF, PGLS, PGPEP1, PGR, PHB1, PHF19, PHOSPHO1, PHYHIP, PIGU, PIK3R2, PILRA, PKN2, PLD1, PLEKHA7, PLEKHG1, PLEKHH3, PLOD1, PLPPR2, PLXNB1, PMS2, POLA2, POLR1C, POLR1G, POLR2B, POLR2D, POU3F1, PPCDC, PPIC, PPM1N, PPP1R13L, PPP1R37, PPP1R8, PPP5C, PRDM6, PREX1, PRKAR2A, PRKD2, PRMT2IP, PROCR, PRXL2A, PSAP, PSMA3, PSMC3IP, PSME3, PTK7, PVR, QPCTL, QRICH1, QTRT1, RAB3A, RAB3D, RAB5C, RAC1, RAET1E, RAET1G, RAI1, RASD1, RBM6, RBMXL1, RELA, RELB, RER1, REST, RETSAT, REX1BD, RGL3, RGPD8, RGS9BP, RHEB, RHOA, RIIAD1, RIOK3, RMC1, RNASEH2C, RND2, RNF123, RNF181, RNF187, RNF215, RNF26, RPAP1, RPEL1, RPL18A, RPP25, RPS10, RPS10-NUDT3, RPS25, RPS3, RPS6KL1, RRP1, RRP1B, RTF1, RTN2, RTN4RL1, RWDD2B, S100A10, S100A11, SART1, SCAMP2, SCAMP5, SCRN2, SCYL1, SELL, SEMA5A, SEPTIN5, SERPINH1, SERTAD4, SETD3, SETD9, SFR1, SFT2D3, SFTA2, SFXN2, SGSM2, SH2D6, SH3PXD2A, SHE, SHISA4, SIK1, SIPA1, SIX5, SKAP1, SKI, SKIC2, SLC19A2, SLC1A5, SLC22A4, SLC25A1, SLC25A20, SLC25A45, SLC27A1, SLC35D4, SLC37A4, SLK, SMAD3, SMAD9, SMARCA4, SMG6, SNF8, SNIP1, SNRPC, SNRPD2, SNRPD3, SNX27, SNX32, SORBS3, SP2, SP6, SPC24, SPECC1L, SPINK2, SPPL2B, SPTBN5, SRD5A1, SREBF1, SRR, SSBP4, ST3GAL5, STAG3, STAT3, STAT5A, STAT5B, STN1, STOML1, STRA6, STRN4, STX12, SUFU, SUSD2, SWAP70, SWSAP1, SYMPK, TAF11, TAF6, TAOK1, TBKBP1, TBX1, TBX2, TBX21, TCP11, TCTA, TCTN2, TDRD10, TDRKH, TENT4A, TERF2IP, TFPI, TGFB1, TGOLN2, THADA, THEM4, TIGD3, TIMM29, TIMM9, TLCD5, TMED1, TMED10, TMED2, TMEM106A, TMEM150A, TMEM170A, TMEM205, TMEM221, TMEM222, TMEM231, TMEM52, TMEM87B, TMEM91, TNFRSF14, TNFRSF1B, TNFRSF8, TOM1L2, TOMM20L, TP53I13, TP53INP2, TP73, TPM3, TRAIP, TRAPPC10, TRAPPC14, TRAPPC4, TRAPPC6A, TRIM11, TRIM4, TRIM8, TRMT11, TRMT61A, TRPC4AP, TSPAN14, TSR1, TTL, TTLL6, TUBG2, TUFT1, UBA52, UBA7, UBE2Z, UBL7, UBXN4, UFD1, UFL1, ULK3, UNC45A, USE1, USP16, USP19, USP39, USP4, USP42, UTP11, VAMP5, VAMP8, VARS1, VASP, VAT1, VPS11, VPS25, VPS33B, WASF2, WBP1L, WDR11, WDR12, WDR33, WDR59, WDR6, WEE1, XRCC3, YIPF2, YLPM1, YRDC, YTHDF3, ZAR1L, ZBTB12, ZBTB20, ZC2HC1C, ZC3H12D, ZC3H6, ZC3H8, ZDHHC4, ZEB2, ZFP1, ZFP36L2, ZFYVE21, ZKSCAN1, ZNF12, ZNF180, ZNF281, ZNF296, ZNF3, ZNF316, ZNF385C, ZNF507, ZNF652, ZNF664, ZNF70, ZNRD2, ZNRF1, ZSCAN21

Column: res-129-240-s001.xlsx-Table_XIII-cis-eQTL_gene_SYMBOL; res-129-240-s001.xlsx-Table_XIII-connectingPeak_Promoters_In_Peak; res-129-240-s001.xlsx-Table_XIII-connectingPeak_Promoters_In_Peak_1
Genes (129): AP4M1, APEH, ARHGAP42, ARHGEF26, ARL3, ATP1B1, BAG6, BCAR1, BLTP3A, C22orf39, CALCRL, CALHM2, CAMSAP2, CARF, CCDC92, CFB, CHP1, CKB, CLCN6, CNNM2, COL4A1, COL6A3, CSK, CYP1A1, DAG1, DAGLB, DBN1, DDX59, DHX36, DHX58, DMPK, DMWD, DOCK5, EDEM2, EIF2B2, FAM117B, FAM193B, FBLN7, FES, FKRP, FNDC1, FURIN, GBP3, GGCX, GGT7, GNGT2, HAPLN3, HMBS, ICA1L, IL6R, ILRUN, INPP5B, IP6K2, KANK2, LIPA, LMOD1, LOXL1, LRP1, LY6G5C, MAN2A2, MAP1LC3A, MAP3K11, MAT2A, MERTK, MFGE8, MPI, MTHFR, N4BP2L2, NBEAL1, NCOA6, NDUFAF3, NEK9, NICN1, NME7, NPC1, NT5C2, NUSAP1, P4HTM, PCCB, PDS5B, PDXK, PHYHIP, PILRA, PLEKHA7, PRKD2, PROCR, RBM6, REST, RNASEH2C, RNF123, RPP25, RPS6KL1, SCAMP5, SEMA5A, SETD9, SGSM2, SLC1A5, SLC37A4, SLK, SMAD9, SNF8, SNRPC, SNX27, SRD5A1, SREBF1, SRR, SUSD2, SWAP70, TAF6, TBX2, TDRD10, TENT4A, TFPI, TLCD5, TMEM106A, TMEM87B, TOM1L2, TP53INP2, TRIM4, UFL1, ULK3, USP39, UTP11, VPS11, WBP1L, XRCC3, ZKSCAN1, ZNF507, ZNF652

Column: res-129-240-s001.xlsx-Table_XV-Unnamed_71
Genes (29): COL4A1, CSK, CYP1A1, DAGLB, DBN1, DHX58, FAM193B, FHL3, HAPLN3, HHIPL1, IL6R, INPP5B, KANK2, LOXL1, MFGE8, MPI, N4BP2L2, PDXK, PRR7, RPP25, SCAMP5, SEMA5A, SF3A3, SNF8, TBX2, TDRD10, TMED9, ULK3, UTP11

Column: res-129-240-s001.xlsx-Table_XV-Unnamed_76
Genes (205): AAGAB, ABHD17A, ABHD2, ACAN, ACLY, ACP5, ADAR, ADAT3, AGPAT3, AIMP2, AIRIM, AP3D1, ARID3B, ATP5MC1, ATP6V0A1, ATP8B2, ATP8B3, B4GALT7, BACH1, BMAL1, BRCA2, BTBD10, BTBD2, C1orf122, CALCOCO2, CAVIN1, CCDC159, CCDC85C, CCNK, CCT8, CD276, CDCA8, CHRNB2, CLK3, CNN1, CNP, COASY, COL4A1, COL4A2, COX5A, CSK, CSNK1G2, CSTB, CYP1A1, CYP46A1, CYTH3, DAGLB, DBN1, DDX41, DHX58, DNAJC7, DNALI1, DOCK6, DOK3, DOT1L, ECSIT, EDC3, EIF2AK1, ELAVL3, ELOF1, EML1, EPOR, EVL, FAM193B, FAM219B, FAM220A, FANCI, FAR1, FGFR4, FHL3, GADD45B, GHDC, GNL2, GRK6, HAPLN3, HAX1, HEMK2, HHAT, HHIPL1, HOXB2, HOXB5, HOXB7, HSD17B1, HSF2BP, HSPB9, IL6R, INPP5B, INSYN1, INTS15, IQCH, ISLR, IZUMO4, JSRP1, KANK2, KAT2A, KCNH4, KDELR2, KLF16, KLF4, KLHL11, LDLR, LMAN2, LMNB2, LOXL1, LSM7, LTAP1, LTN1, MANEAL, MAP3K7CL, MFGE8, MKNK2, MLX, MOB3A, MPI, MTF1, MXD3, N4BP2L1, N4BP2L2, NAGLU, NKIRAS2, NPTN, NSD1, NUP210L, OAZ1, ODAD3, ODAD4, PDLIM7, PDS5B, PDXK, PEAK3, PLEKHJ1, PLPPR2, PML, PMS2, POLG, POU3F1, PPCDC, PRELID1, PRKCSH, PRMT2IP, PRR7, PSMC3IP, RAB20, RAB24, RAB3D, RAB5C, RAC1, RASSF10, REXO1, RGL3, RGS14, RPP25, RRP1, RRP1B, RWDD2B, SCAMP2, SCAMP4, SCAMP5, SEMA5A, SERTAD4, SETD3, SF3A2, SHE, SIK1, SKAP1, SMAD3, SMARCA4, SNF8, SNIP1, SPC24, SPPL2B, STAT3, STAT5A, STAT5B, STOML1, STRA6, SWSAP1, TBX2, TDRD10, TIMM13, TIMM29, TMED9, TMEM205, TPM3, TRAPPC10, TTLL6, UBAP2L, UBE2Q1, UBE2Z, UBL7, ULK3, USP16, USP42, UTP11, UTP25, YIPF2, YRDC, ZAR1L, ZDHHC4, ZNF12, ZNF316, ZNF385C, ZNF627, ZNF653, ZNF853

Column: res-129-240-s001.xlsx-Table_XV-Unnamed_90
Genes (166): AAGAB, ABHD17A, ABHD2, ACAN, ACLY, ACP5, ADAR, AIMP2, AIRIM, AP3D1, ARID3B, ATP5MC1, ATP6V0A1, ATP8B2, B4GALT7, BACH1, BMAL1, BRCA2, BTBD10, BTBD2, C1orf122, CALCOCO2, CAVIN1, CCDC159, CCDC85C, CCNK, CCT8, CD276, CLK3, CNN1, CNP, COASY, COL4A1, COL4A2, COX5A, CSK, CSNK1G2, CYTH3, DAGLB, DBN1, DDX41, DHX58, DNAJC7, DNALI1, DOCK6, DOK3, DOT1L, ECSIT, EDC3, EIF2AK1, ELOF1, EML1, EPOR, EVL, FAM193B, FAM219B, FAM220A, FANCI, FAR1, FHL3, GADD45B, GHDC, GNL2, GRK6, HAPLN3, HAX1, HEMK2, HHAT, HOXB2, HOXB7, HSD17B1, IL6R, INPP5B, INTS15, ISLR, JSRP1, KANK2, KAT2A, KDELR2, KLF16, KLF4, LDLR, LMAN2, LMNB2, LOXL1, LSM7, LTAP1, LTN1, MAP3K7CL, MFGE8, MKNK2, MLX, MOB3A, MPI, MTF1, MXD3, N4BP2L1, N4BP2L2, NAGLU, NKIRAS2, NPTN, NSD1, OAZ1, ODAD3, PDLIM7, PDS5B, PLEKHJ1, PLPPR2, PML, PMS2, POLG, PPCDC, PRELID1, PRKCSH, PRMT2IP, PRR7, PSMC3IP, RAB20, RAB24, RAB3D, RAB5C, RAC1, REXO1, RGL3, RGS14, RPP25, RWDD2B, SCAMP2, SCAMP4, SEMA5A, SERTAD4, SETD3, SF3A2, SHE, SKAP1, SMAD3, SMARCA4, SNF8, SNIP1, SPPL2B, STAT3, STAT5A, STAT5B, STOML1, STRA6, SWSAP1, TBX2, TDRD10, TIMM13, TIMM29, TMED9, TMEM205, TPM3, UBAP2L, UBE2Q1, UBE2Z, UBL7, ULK3, USP16, USP42, UTP25, YIPF2, YRDC, ZDHHC4, ZNF12, ZNF316
